Gene lists read by software from the paper's tables and supplementary files (Rummagene). Names were converted to human gene symbols, whatever the organism studied; row order is not kept.

Genes (26): ERCC3, TCF3, TYR, SMO, SSX1, MLH1, TOP2A, CTNNB1, ABCB11, REST, MEN1, XRCC3, TRIM28, FAT4, FBXW7, KLLN, SDHA, ARID1B, BAP1, ARHGAP26, PNP, TSC2, CHEK2, HOXB13, LZTR1, RNF6
Column: 13053_2021_Article_203.nxml--Gene_symbol
Caption: In the ten participants, a total of 3**2**  All selected variantsCHEK2SDHAABCB11HOXB13MLH1KLLNRESTTRIM28LZTR1 (c)BAP1FBXW7RMRP (c)SMOARID1BSSX1FAT4TOP2AMEN1TYR (c)ERCC3 (c)CTNNB1TCF3RNF6ARHGAP26XRCC3TSC2PNP (c)

Paper: PMC8555269
